Paper: PMC4982463
Source: Rummagene, which extracts columns of genes from supplementary tables. Genes are given as human symbols even where the study used another organism, and not in the table's order.

Column: v1.xml-Table_2-Unnamed_0
Genes (8): CXCL13, ESR1, HAVCR1, IL15, IL6, LCN2, MMP3, TIMP1
